Paper: PMC11192641
Source: Rummagene, which extracts columns of genes from supplementary tables. Genes are given as human symbols even where the study used another organism, and not in the table's order.

Column: ccid-17-1429.nxml-Table_1-Unnamed_0
Genes (6): DSC3 COL4A3 LAMC2 GIMAP5 CHRM2 PSG7
